Paper: PMC8877013
Source: Rummagene, which extracts columns of genes from supplementary tables. Genes are given as human symbols even where the study used another organism, and not in the table's order.

Column: ijms-23-02313.nxml--EC_Cell_Surface_Adhesion_Molecule_Junction_Protein
Caption: in EC, modulating the EC response [44]. The findings above have been summarized in **Table 1**  Summary of findings described in the text in relation to EC expression of cell surface adhesion molecules, local cytokine/chemokine conditions, consequences on IC extravasation and relevant referencesP-/E-selectinICAM-1ICAM-2VCAM-1JAMAJAMCESAMVE-cadherin (expression and phosphorylation)CD31/PECAM-1
Genes (5): ICAM1, F11R, ICAM2, JAM3, ESAM
